Paper: PMC7603494 (part 1 of 2)
Source: Rummagene, which extracts columns of genes from supplementary tables. Genes are given as human symbols even where the study used another organism, and not in the table's order.

Column: 41467_2020_19353_MOESM8_ESM.xlsx-Overlapping_genes-Unnamed_13
Caption: Esrrb ChiP-seq data26, we considered only Esrrb-bound genes (Supplementary Fig. 4c and Supplementary Data **5**)  Supplementary Data 5
Genes (2002): SMPDL3A, FZD3, MYH11, FOXD3, SINHCAF, CTSH, TUBG2, WNT4, CDKN1A, MROH1, GOT1L1, KCNMB1, GFOD1, IGF2, IFFO2, ARK2C, PUDP, KLF6, ARHGAP27, SEPTIN8, PIPOX, PDE1B, ADAMTS9, TENM4, S100A11, NTRK2, ZMAT4, NR2F2, P3H2, CLN6, TANC2, SPACA6, PDLIM2, SHISA6, MED12L, EBF3, SMOC2, TMEM151A, CRMP1, P3H4, ITPKB, COL2A1, CERS1, TAGLN, RPH3AL, HDC, ENPP5, MAB21L3, CARD10, H3C7, SEPTIN5, RAB38, SLC12A1, DNAJA4, ST8SIA4, ARHGEF9, ARAP2, HOXA13, PGC, TTN, SDC3, CPD, C2CD2, MSGN1, ARPIN, PER2, SMO, TRABD, RTN4R, ZDHHC1, PARP10, BMP8A, PURG, SLC25A12, SEC14L5, PCLO, SOAT1, CGN, LTB4R2, ZFP69, PDZD4, BHLHE40, HMCES, HAPLN4, TBC1D12, P4HTM, PCK2, COL8A2, RGS17, FIGNL2, FBLIM1, THSD7A, ZMYND15, PGA5, PDE10A, IGFBP5, TULP4, JAK2, REM2, MX2, KLHL3, EGLN1, SIAH2, ZCCHC12, REEP2, CADM4, ABLIM3, FGF4, GUCY1A2, CDC42EP3, CLCNKB, PTPRT, MYB, EPHX2, LMX1B, IRF2, PPFIBP1, NREP, SLIT2, GPRC5C, SMS, LMO1, AP1S2, DENND2D, TSPYL4, JAG1, STON1, EME2, ADAM23, SLCO3A1, CELF6, GTSF1L, APOL6, SLC43A1, PROCR, CDKL1, KCNS3, KRT19, ABHD14B, HGSNAT, N4BP2, TRIM7, NPHP3, SRGAP1, SPP1, LIX1, CDK14, HUS1, GOLIM4, MPDZ, TMSB4X, TST, IRS1, EGFL6, ERN2, POLE4, CPXM1, GIPC2, STAT5B, NENF, PLA2G10, AVPR1A, NRXN1, PCDHA2, ARFGEF3, KCNH2, DNAJB5, SH3RF2, SGCG, FGD2, FLNC, CHCHD10, PARD3B, SH3BGR, PTPN21, COL11A1, BCL11B, PDZK1, NT5M, OBSL1, SCML2, CEND1, BHLHE41, DUSP10, AK3, PABPC1L, CD86, SELP, EPHB6, HRC, CYBA, BPIFC, TAPBP, CITED4, STX1B, CAP2, PARP9, ZDHHC19, ABCA2, RASGRF2, HOXD9, KRT8, UBD, SEMA4C, PTN, MEGF8, MET, H2BC21, CSF1, SLC37A2, PCTP, EBF4, TGM2, PLEK2, DPYSL4, DKK3, CASKIN1, CFH, S100A10, AGPAT4, HOXA10, RAI2, ARL14EPL, NELL2, DHRS11, SHTN1, CNTN2, SLC12A5, PAPSS2, RINL, PCDHA5, LIPA, RRAD, IL34, GNG2, TSPAN12, NKD1, ZP3, BCORL1, HTR3A, PYGO1, FGFRL1, KCTD11, SLC17A9, NANOS3, FCGR2B, KATNAL1, CABP7, ADRA2C, GP1BB, NUCB2, TMEM121, PAG1, ECSCR, TLCD5, ABHD16B, MYRIP, REC8, CGREF1, ZC3H12C, NSG1, ARHGAP10, ETS2, SNAI3, SYT11, ITGB7, TRIM43B, AK4, HEBP2, CHST15, LRRC3, TLCD2, NPTX2, ABCB9, MEP1B, PRKD1, DPEP2, TPBGL, FGF8, QSOX1, PROSER2, GSTA3, SLC8A2, ZBP1, ITPR2, FAM171B, TMEM37, MATN2, ALCAM, TYMP, SEPTIN4, FERMT1, MTMR11, EMB, CYBRD1, HPSE, FBP1, POU4F3, GDPD1, COL5A1, MAP3K20, CMKLR2, NFASC, HUNK, KCNV1, CAMK1, KCTD1, LDLRAD2, RAB36, DZIP1L, CD274, ISG15, UNC5CL, PON2, TGFBR2, ITGA3, PDK4, ABHD2, ECHDC3, ENG, PLAU, CHST7, CPE, FAM187B, FSD1L, ENAH, STX2, KLHL35, MMP15, MYL4, COL23A1, UCHL1, FOLH1, MXRA8, SP5, PTPRB, TGFB1, NFIB, SIRT1, TRAM1L1, MARK1, CHST14, EMP3, DPP4, TDRD5, NIPAL4, ULK2, LRP3, RNF144B, SCARA3, STAU2, EGFLAM, DLL3, TMEM191C, RPL10L, CMTM8, ST8SIA2, ZXDB, GNG8, VPS37D, SYDE1, RSPH4A, MARVELD3, CEP170B, LYN, CTXN1, CHGA, GDF10, VMAC, MFHAS1, ELAVL2, MYO1E, DAGLA, THEM5, TAFA5, ARAP3, PGR, CDH16, ESRRB, FAM171A2, LATS2, CTXN3, CAMKV, PCDHAC2, RASSF1, RALGDS, CACNA2D2, BCAP29, TOP1MT, SHB, PPP6R2, HOXA1, TLE4, INKA2, HOXC13, IRX4, NPHS2, HRH3, BACE2, PSME2, SPTB, BIN1, RAMP2, DCLK1, CRISP3, ASIC1, TGFB3, DUSP4, ADGRG5, S1PR3, NUAK2, FBXW4, PCDHGC4, ARHGAP8, KLHL26, WWC2, ACOT2, LOXL4, FNDC5, COBLL1, ERBB2, IRF6, DNM1, TNFAIP3, MICALL1, TMEM176A, PDLIM3, RERG, GAL3ST1, SLFN5, COMMD3, RHOU, PLCB2, OSBPL5, GALNT13, SLC46A3, IGFBPL1, TFAP2A, LRRC2, VDR, FAM78B, RPRM, SLC22A15, LGR5, LIFR, SLC5A5, MYCBP2, SEMA3F, EML6, EFNB1, MAF, ICAM1, RASL10B, MAPRE3, JPH3, IGLON5, RAB32, TUNAR, PKHD1L1, MAS1, PARP4, NRP1, EML1, SLC25A14, CREB3L1, MSRB3, REL, GALNT1, SUV39H1, GULP1, VAMP8, PTPDC1, RHOQ, IL15RA, XYLT1, BHMT2, OTX2, CD3G, PCDH7, SLC22A17, GRIA3, EPB41L3, CRB2, NEUROG3, SLC2A6, CRTC3, MEIS3, ENHO, SLC16A12, SLC39A8, MAP3K15, SEMA6D, ARID3A, IGFBP4, NUPR1, B4GALT5, SFMBT2, ADCY2, CERK, LOXL1, S100A3, MAPK12, PAM, IL4R, FZD8, TRPM3, STX17, GABRG2, CES5A, MATK, HABP4, PARP3, MYL7, CBLN2, PRR5L, RNF128, ADAMTS15, MTNR1A, C1QTNF1, NR1H3, PITX2, GPC1, LMCD1, TUFT1, TMEM63B, AMDHD1, TRIM21, PHF2, BMP1, ITGA6, FOXP1, AJAP1, GPR143, GYG1, CLMP, CHRM3, LRRTM3, CARMIL2, BCL2, NFIA, PHLDB1, CTHRC1, DAAM2, MINDY2, CCL25, COL13A1, FAM13A, HSPH1, CNGA4, DDX4, ALOX15, TTLL13, CXCL14, GPC4, BHLHE22, SLC31A2, TSPOAP1, NEU1, AGO4, EGFR, SPMAP2, KDM3A, SPRN, SACK1B, TBXT, HES6, RAB31, KCNJ16, FAM107B, CYP27A1, ATP11A, ADCY7, S100A1, TMEM200B, FBXO36, UBE2J1, DSCAML1, NID1, CABLES2, JUND, CASTOR2, SERPINH1, IFT81, KCNC1, FZD10, PGK2, SGK1, SPRED3, TMEM150C, ATOH8, WNK2, SVEP1, PCDH8, NDRG3, DPYSL3, PKD1L1, MRGPRE, PKIA, RAB25, PTGS2, OLIG1, TMEM184B, MBNL2, SLC9B2, NXPE4, NAB1, CHD3, PDGFRL, RNF150, PLPP5, P2RY2, GRHL2, CACFD1, DLL1, PLEKHM2, RCOR2, EGR3, HSD17B8, GPM6A, MEGF10, FRK, NDST2, EFNA5, IL10RB, FOSL2, SLCO5A1, CD82, HTR1B, GGT6, RUSC1, LGI1, PGF, VSIG2, PRR7, FBXO41, CCDC80, SLC4A5, TNFRSF11B, TTC7A, PXDC1, PAQR4, RTL6, CEBPD, CIZ1, GPX8, EMILIN3, WNT3A, RHBDF1, MOBP, PTPN9, EPB41, PFKFB2, ATP10D, TSHR, TLE6, IRAG2, ODAD1, PCDHB3, ANKS1B, GSDMD, SCNN1A, FAM25C, GPR153, ECEL1, RAB39B, TEFM, AFAP1, LGALS1, COL16A1, COL5A3, RIPK4, MANBA, SYNGR3, LYNX1, MAP7D1, NME5, JAKMIP2, ADAMTS10, PRUNE2, EEIG2, SLC6A1, HIVEP2, LETMD1, BTN1A1, STIM1, ABCG4, SCN3B, CACNA1G, SLC35G2, CYFIP2, NUDT17, DLGAP1, WNT2, DDR1, RNPEPL1, OLFML3, PTGER3, NTF4, RHOB, SHISA4, FAM131A, FRAS1, FOXB1, SLC6A15, LAMA4, GPLD1, ICA1, KCNIP3, COL6A1, EXTL1, DUSP5, PNPLA3, IL13RA1, PRKD2, SLC16A11, KCNK7, SVOPL, SCARF2, UBALD2, POPDC1, STMN4, SGCE, PCOLCE2, ADAM10, PODN, GHSR, SLC7A1, RASEF, SHANK2, SIDT2, IRX3, IKBKE, NOL4, ZBTB4, EPHA10, TMEM156, DOCK11, MEGF6, VOPP1, SNX32, SYN2, VSTM4, INHA, HTRA3, CD55, ZNF423, RPH3A, CHAC1, IL6R, ARC, PON3, LTBP3, FAM43B, GBP3, ATP2B2, GRIN2D, TNFRSF1B, TENT5A, LEFTY2, NTN4, KLHDC7A, ZCCHC14, VAX1, GPR157, MAP3K8, RFTN1, ST14, CLDN3, WNT10B, CARD14, ABCC6, DSP, ANGPTL2, HOXD1, WNT11, PTPRS, KLF14, TSPAN7, RAB3B, PMP22, MEIOC, S100A13, PENK, TIMP2, ARHGAP6, CAPN9, MACROH2A2, WNT6, CD37, AIFM3, CDKN1C, TMEM164, DIP2A, TMPRSS13, TCHH, STXBP6, PPL, LTB, NPTXR, ITPKA, BDH1, TAMALIN, TNS4, FAM171A1, TINAGL1, ARMCX6, MCF2, ARHGAP18, ENKUR, LPGAT1, SOX7, ABCC9, PZP, JPH2, CLIC6, NR3C1, CD248, ZDHHC8, CHST1, DNAAF3, NPHP4, PGBD5, HOXB2, STARD10, COL14A1, TCF15, GDPD5, ACSBG2, MLF1, SH3BP5, KLRG2, NCS1, HDAC7, PPM1J, TMEM176B, SFRP4, IFIH1, MARVELD1, TCAF1, MEOX2, DMRTA2, FAM181A, PSMB10, PALM, KLHL32, CALCA, JAML, FAS, GDAP1L1, DPY30, NOG, CPS1, COL3A1, PLEKHG2, FAM219A, FUT9, ATRNL1, GSTM5, HMX1, LRRC31, SSBP3, SETD7, RIN3, BMP7, ERAP1, VCL, PCDH11X, YAF2, SORBS3, STAT5A, SPEG, LAPTM4B, DLC1, INSC, SNX25, ASPHD2, CRIM1, LEFTY1, SORT1, GLIPR2, KRT18, RFX2, CBFA2T3, SYNC, NFATC2IP, ADAMTSL5, BAG2, TRPC1, SLC16A4, SALL1, CD40, SCT, KCNJ5, FRAT1, APH1B, BCL9L, JAK1, PITPNM2, MSX1, MVB12B, CYP46A1, COL7A1, GLI3, VWA5B2, CRISP1, THBS1, ADAMTS18, XPR1, RIMBP3, CALB2, ZFYVE28, MAN2A1, BMI1, NLRC4, MAML3, TMPRSS12, SARAF, LMTK1, LZTS1, CITED2, DCN, MPPED1, CCDC141, FBN1, PARP14, TNNI3, GPR183, GREM1, SCN1B, OOEP, TDRD7, NTM, KCNAB3, KCTD12, NSMF, GABRP, LRRN4, FXYD6, ZBTB42, LTBR, ANXA2, RNF125, FRAT2, LHX5, AMIGO1, MAP3K14, FBXO10, HCN4, KCNC4, TEX15, MAN1C1, BCAN, HTR5A, ADRA1A, KLF17, PTPRM, SOX2, HOMEZ, THNSL2, ERAS, PDGFRB, TRAM2, RTN4RL2, GABRG1, C1QL2, VIPR2, SNPH, PGAP4, ELF4, NRK, SLC5A1, EEF1E1, APC2, FRMD6, MICAL1, IQSEC2, KLK12, NBL1, PLA2G4E, HS3ST3B1, B2M, MOB3A, TOP2B, SAMD10, ARHGAP23, ARL2BP, RAB3C, TSPAN15, PERM1, PMEPA1, GTSF1, TXNDC16, KDELR3, RNF224, LRRK1, MYBPC3, ADAMTSL2, RNF103, YPEL4, KCNA2, NUDT11, MOGAT2, SFXN5, SAG, FAM149A, TENT5B, MBD2, MCTP1, FAM89A, URGCP, FOXL2, NPL, PCSK6, ISM2, GABRA3, ITM2C, APOA2, COL1A2, NAGA, GBP2, TRPM5, TCN2, ALPL, GRIP1, HAND1, GAL, CTNND2, ABHD4, RBMS1, NR0B1, AMPH, PSPH, TRIM56, CCDC149, TEAD3, LDHD, TPBG, MAN2A2, SLAMF6, ACTC1, CHID1, SLCO2A1, PLPP6, TRIM63, VGLL3, MIA, JAK3, ACTA2, PDZK1IP1, GFRA2, ARHGEF10, CRLF2, CGRRF1, MFAP5, PRMT2, PHLDB2, HOMER2, AMFR, MAGED2, SLC13A2, TTLL7, ROPN1L, FOXC1, CIITA, MTHFD2, RHOV, PSMB8, UNC80, AOAH, PLA2G1B, IRGM, RNF138, PARD6G, KLHL36, TRNP1, PTH1R, PGPEP1L, TSPAN18, PSTPIP1, SPECC1, CLIP1, MYOF, ILDR1, RASD2, ANP32A, CCBE1, ST8SIA3, TSPAN9, PRTG, FLT4, AFAP1L2, CHRNB1, NPY4R, WNT10A, EPHB2, TAF7L, CISD1, ADCK2, CD200R1, NUDT18, FAM184A, PDGFD, AMOT, DOK7, LACTBL1, STX11, TM6SF1, SLC16A10, PLEKHO1, EMILIN2, ULK1, DEXI, EIF4E3, DNAJC1, PIP5K1B, PPP1R13B, CUL9, ADCY6, RCAN2, GCHFR, PKD1L2, KDR, RADIL, KANK4, GMIP, MBD3L2, EFHD2, SOX8, ETS1, MYBL2, CILP2, CLDN6, FAM114A1, CROCC2, VEGFC, KATNAL2, PKDREJ, CALD1, GPRIN1, TMEM125, RIPOR1, PLA2G7, FZD1, SLC9B1, PCDHGA9, TSPAN13, CFAP61, NES, FBXL12, WDR72, TMEM62, ANTXR1, PNMA8B, RGS12, ZYX, SH3RF3, CHRNA7, SLC27A3, SLC25A24, MISP, LINGO1, CDYL, SLITRK4, DNER, AP3B2, GALR2, ATF3, SAMD4A, CD79B, PLCH2, PCDHB11, TMED3, COL6A2, ONECUT2, TAX1BP3, PM20D1, KLHL23, EFNA3, SYNPO, EFNA1, MAPKAPK2, SYNPO2L, PFKP, GDF11, TSPAN33, CHRNA4, MLKL, RNASE4, IL18, DRD1, MASP1, NUDT10, SMTNL2, RUNX2, ARTN, MATN1, TMCC1, MYD88, ZSWIM8, PTK7, EEF1A2, AMT, ANGPTL4, SP8, PTPN18, ZFPM1, UBASH3B, SERPINB9, SLC11A1, POU6F1, SLC35E4, TGM3, CASQ2, STING1, CMTM3, LAMB3, DNAJC6, APOB, CYSTM1, PCDHGC3, RFLNB, GALNT16, GABRA4, CPLX2, INKA1, PPEF1, GSTA4, RIGI, LGALS3BP, FGFR3, EN1, PAX6, HSPB2, IGSF23, WHRN, DIO3, SIM2, ADRB1, NDRG1, SLC36A4, GPX6, SLC39A14, R3HDML, LRRC32, PPARA, SYNM, ELOVL4, SOX17, TMEM184A, TNFRSF12A, PHC2, LARP6, COL12A1, GLIS2, LIMCH1, FARP2, AADAC, RSPO1, LBH, SPIC, KLHDC2, RASGRP2, USP28, ABCG1, PCDH20, CPZ, CD4, PARP8, PLEKHG4, SYNE1, PIK3R3, DLGAP3, CCN1, WNT8A, ELFN2, DUSP16, PYY, LCK, SCLY, FAM43A, TCL1A, SIDT1, GLOD5, CPNE7, MACC1, DBN1, PDYN, OCLN, PEX26, PEX2, ASPG, SYT17, GPX3, CAV1, BTN2A2, DPP6, KCNF1, EPB41L1, WWTR1, SOX13, WNT3, GRID1, TCEAL5, FARP1, TGFB1I1, MXRA7, ALDH5A1, NEFL, TPM1, ACTN3, SPON2, MTARC1, ARHGEF5, VAT1L, SPATS2L, MYO1D, AP3M2, CASP7, SORL1, ZMAT1, CABP4, CCND2, ARL4C, TSPAN2, PTPN14, SACK1F, CACNG5, METRNL, DUSP3, SHE, PPP4R4, SH2D3C, EVI5L, POGLUT3, F5, BICRAL, PEG10, TIAM2, SPN, LACTB, AIF1L, RHPN1, STRA6, SLC40A1, FAAH, HSD17B14, RHOBTB3, LZTS2, TMEM150A, TAP1, AK5, ACSS1, PSMB9, SLC22A23, DUSP23, IFNGR1, ETV2, ARHGAP24, AZIN2, GAS6, JUN, WLS, MARVELD2, FOSL1, TEC, ANXA5, KRT73, CPED1, ENTPD2, FAM217B, PHETA2, MITF, RBMXL2, TGFBR3L, MYCN, NACAD, TTC6, TSHB, SGSH, PLAC8, SLC6A17, MARCO, PDGFRA, KLF4, GRINA, HAS2, HID1, CACNA1H, PITPNM1, NTN1, TET2, KRT23, HNF1B, REEP1, CX3CL1, SUSD4, KRT7, NT5E, NDST3, SULT6B1, SYP, HOXB13, COL4A5, MAN2B2, IL33, ENTPD1, UVSSA, UBE2QL1, CPXM2, PROS1, CRIP2, SLC16A7, SOS2, CIART, LHFPL1, OLFM1, MST1R, PLCL2, LTB4R, ADCY4, BIN2, NKAIN3, FZD5, OLIG3, TRABD2B, SERPINA10, TSKS, PHACTR3, PPP1R3B, INF2, CHN2, EVX1, ANO3, SYNGR2, SHF, DSC2, AFF3, RSPH9, LONRF3, LOXL3, GPR27, COPZ2, ORAI2, FOXI3, SH3D19, REPS2, SLC6A13, NIBAN3, OSM, BEND7, RHBDL2, FHL3, C8A, PPP3CC, CATSPERD, STBD1, SPRY2, GAS7, UBA7, ENOX1, LRRC8C, PLXND1, NAB2, SLC44A5, TEX2, USP3, FAM110D, NOTCH3, SPATA6, TMOD2, CNN2, SEC24D, FHDC1, IGFBP3, PDCL2, RNF157, SLAMF1, SLC35F3, CLCN4, SGSM2, TCIRG1, CSF1R, PCDHA11, FAM110C, NAPEPLD, POPDC3, TMEM145, HSD11B2, JAZF1, SH2D4B, ANKRD42, HIP1, MLXIPL, NKX6-3, MIXL1, SH3GL2, ANO10, ESRRG, VGLL4, PPP1R36, ATG16L2, EMP2, SLC26A11, ABCB5, HMCN1, IZUMO2, TMEM25, DHRS13, ZC3H12D, MMD, SCN3A, ACOT6, SMTNL1, CASR, XKR4, ST8SIA1, HLF, BMP4, ALDH1A3, GABRR1, DNAJC5B, NOX4, DNAJB4, CSGALNACT1, SOX18, STXBP5, RTP4, CTSW, RNF217, TMEM51, MYO18A, ABCA5, TRIM67, NKX6-1, GRIK5, SYTL4, RGS3, TNF, SOCS1, LDHA, MYH10, CAPN2, MTCL2, CEMIP, ARHGEF17, APP, SLC16A9, CORO2A, SHC2, MLYCD, TWIST1, PXDN, TRPV4, ADAMTS14, TMEM127, KLF2, COL22A1, RIN1, FNDC10, GRIK3, MORC4, TMEM130, DDC, COL4A1, DUSP22, FBXL16, YES1, STK39, PLA2G3, PIP5KL1, PIK3C2B, SLC12A3, KREMEN2, PDLIM7, TBC1D8, SAMD14, SHOX2, FOXF2, DUSP8, RBM20, TIRAP, TUBB6, SOWAHB, NAGLU, ANKRD36, IZUMO4, ARHGEF16, RPL39L, ZNF319, SACK1G, PPM1L, NPBWR1, ANXA3, VASH1, DUSP9, IFITM5, COBL, ANKRD63, RIMKLA, FOXJ1, RDH10, TNNT1, GJD2, SMAD6, KIF1A, PLGRKT, ADAMTS7, FMO1, SCN5A, ST7, EFHD1, TDRD12, HOGA1, GABRA5, DOCK3, CNPPD1, KIF21A, RIPPLY1, TPM4, PIEZO2, CRLF1, IL17RC, PLEKHN1, MDFIC, CHL1, CLNK, BMP8B, PRELID2, WNT9B, IGDCC3, MYO6, SPRY4, SYT13, AEBP1, JAM2, BAHCC1, VGF, TNNI2, APOBR, SNX7, TMPRSS2, FAM174B, ADGRG1, CD74, LHFPL6, OSBPL6, MSANTD3, TGFBR3, SETBP1, CNNM1, NUAK1, ITPRIPL2, STMN1, PPP2R2C, NMI, HUS1B, TMEM98, CPNE2, KAZALD1, THSD1, BAHD1, CPEB1, ATOSA, CSRP1, KLF7, SHROOM1, CLDN9, NRBP2, TOMM20L, TTC39A, RUSC2, CSRP2, SEL1L3, OSBP2, PROC, BICC1, SLC30A4, DUSP26, OSBPL10, NPR2, MPP2, BCO1, LAMC3, SLC9A9, ITGA5, ZBTB5, MADCAM1, CNN1, TGFBI, PHLPP2, NPNT, CTSO, CREB3L2, MCOLN3, RGCC, LPP, LAMB2, RAB11FIP2, TOR2A, ARHGEF4, P4HA2, GRID2IP, ZC3H12A, SURF4, FST, GATA2, KLHL30, HES1, SLC38A4, SLC10A1, SLC7A3, CAV2, TMEM9B, PROX1, CYP2R1, ARHGEF37, SPIB, CHRD, PDLIM4, TDRD1, NUDT7, GPR135, PLD2, DCHS2, PRSS8, KIF6, PPP1R1A, APOBEC2, EXOC3L4, RALGPS1, HYDIN, TMCC3, OTOS, RAPGEF4, RHOD, CLEC18A, CYTH1, IRX2, FUT4, UPP1, PLPPR2, TSPAN10, PDZD7, PCDHGC5, SELENON, MOGAT1, EDN1, GPA33, IER5, HSPA12A, TMEM200A, LRRIQ4, ITGB8, HIVEP3, LCTL, RFLNA, HMGN3, TAP2, CXCR5, LAYN, TRIM2, ADAM8, ZSCAN2, RAI1, ANKRD65, CAMK2D, TMEM140, PGAM2, SNAI2, DNAH12, RASL11A, ALOXE3, KCNA6, CLCN5, BTG2, UPK1A, MINDY1, PPP1R3D, PER3, NMNAT2, GRIA4, KCNJ4, CPT1C, PCYT1B, VWA5A, SCN2B, AKT1, CXCL16, MAFB, HHIPL1, DRGX, COL9A2, CELF2, PKDCC, ZIC1, DACH1, EPHX3, ADAM19, CITED1, MXD4, FBLN2, SLC30A3, IL11, FHIP1A, AVPR1B, LMOD1, INSYN2B, NFATC1, ZBTB10, SLC35F5, ZNF483, ARSI, SLC4A3, EVA1B, ATXN1, GGT7, TGM1, ARHGDIB, MYL9, ARNT2, ARRB1, THY1, SNX33, EVA1C, ADRA2A, BAIAP3, LRP1, PPDPF, LRRC34, ALPK2, PARVA, AHNAK, EFEMP1, ALOX5, BMAL2, NANOG, CPNE9, ARHGEF40, GPSM1, MYADM, JCHAIN, DAGLB, FMN1, ITGAL, VSTM5, ARMCX3, SLC16A2, SYTL1, SLC18A1, TLCD4, COL27A1, ANKRD33B, CEBPA, TRIB2, WDR81, IGDCC4, MORC1, ZFP36L1, HPN, BHLHA15, SPO11, ACKR4, VSTM2B, GFRA1, GLIS1, TH, ESPN, SPTLC3, TBXA2R, FMNL2, NFXL1, CYP2S1, CNTNAP1, PCDH18, PSD, OVOL1, ACSL3, LGR6, DAP, STARD8, HOXA7, GBP7, TAFA4, NR5A2, MATN3, COLEC12, ACOT11, DUSP18, IRS2, SYPL2, REEP5, CHST8, OAF, STMN2, RAB6B, B4GALT4, PLAAT3, ADPRHL1, CNTN3, COTL1, TEF, CTDSPL, MSL3, RHBDL3, INPP5A, PROKR1, PGM5, SCUBE1, FOXG1, BIK, TMCC2, PATJ, GHR, PCDHB16, VASN, EPHB1, AMER3, ARSA, EFEMP2, UBE2H, ABCA3, BBS7, ANXA6, TNFRSF1A, CFAP58, RIMBP2, DTX4, RFXAP, ADPRH, GCNT4, TRPM2, SACK1H, KIFC3, CLCF1, ALX3, ROM1, GABRE, DCXR, OGFR, ENDOD1, LRP10, UNC93B1, CD44, PTGER4, SOWAHA, TMC4, HTR1D, CRACR2B, EMID1, SPRR2B, NDRG2, TMBIM1, LSR, ATP6V0A4, FZD6, TSHZ2, FSTL4, KIT, OLFML1, BMP2, LMO4, FGF17, EN2, ARFGEF1, UPK3B, ANTXR2, NACC2, LIPG, LSP1, STEAP3, COL4A2, FKBP14, CLIC5, NEXN, FSTL1, INAFM2, MRC2, GCM1, TMEM185A, FRMD4B, TGFA, NMNAT3, GAB2, DNAH8, FZD2, PERP, UAP1L1, PDE8A, PCSK9, COX7B2, SGK3, MYO5B, SLC1A6, GREB1L, MAPK15, SEPTIN1, ELOVL1, ACCSL, PLEKHH3, SVOP, RNF213, CDX2

Column: 41467_2020_19353_MOESM8_ESM.xlsx-Overlapping_genes-Unnamed_21
Caption: Esrrb ChiP-seq data26, we considered only Esrrb-bound genes (Supplementary Fig. 4c and Supplementary Data **5**)  Supplementary Data 5
Genes (1788): S100A10, NOTUM, SLC30A1, SKIDA1, ABCB9, TAL2, UNC5A, MARVELD1, MARCO, SNX1, KCNIP3, NDST3, MC5R, ARAP3, SGMS2, CRIP1, PER2, CDX2, TMEM37, HNF1A, SGK1, STYK1, RASGRP1, TMEM154, PIMREG, IER5L, SERPINB8, SH3PXD2A, LOXL1, SLC22A3, THEMIS, IRF9, HNRNPH3, CCDC149, TMEM88, SGK3, RASSF6, ICAM5, HFE, FST, TFR2, STK39, CC2D2B, SYNPR, RMDN2, HAP1, MYO3A, SLC2A6, SLC28A2, MFGE8, SOX4, CORO2B, TMEM108, HSBP1L1, ABCC2, GRIK5, ANKRD63, TIPARP, NRTN, MAS1, SOX3, SLC9A9, CD248, TNNI2, TTC28, CEP85L, NPHS1, RPS6KA4, SERPING1, FABP5, CLIP3, SERF1A, CCR9, SMARCD3, DYSF, NT5E, LIMD2, CRISP1, PCSK9, GIT2, ITPKA, EPHX2, KRT73, SERTAD4, MFNG, ARG1, PITPNM1, ISG15, FUT1, RAB3B, GATM, LDOC1, TDRD1, CBFA2T3, HSPB1, HS6ST2, MAPK10, POU2F2, HDGFL1, OPLAH, NFATC2IP, ANG, PIP4K2A, FGFBP3, DENND2D, OAT, ENHO, MYB, KCNK12, WFIKKN1, IRX2, NUDT14, SLCO5A1, CLDN9, MINDY1, SLC5A5, CTHRC1, SAMD14, SEMA6B, CHM, SLC4A4, TEKT2, CCDC39, DMTN, MPC1, EPHA2, JAG1, YES1, MYH13, ENPP2, GALR2, FOXP1, PIPOX, RAD51D, LIPC, UHRF2, CCDC175, NHSL1, SLC27A6, ZFP36L2, CCDC82, IGSF21, RASD1, P2RX2, TMEM255B, MYH6, IRAK4, NDRG2, DENND2C, H2AC16, DPY19L2, ST3GAL4, RBP7, MYO3B, PHACTR3, ZBTB7C, HAPLN4, SH3RF2, MGAT5, DDAH1, PPP1R1A, TSPAN33, FBXO27, SH3KBP1, TRIML1, ESYT3, LRFN4, NBEAL2, SOX21, H2AC14, ST8SIA6, FAAH, TRPV4, TST, MATN2, ULK1, TSPOAP1, RNF144B, SLC6A17, TMEM151A, MS4A12, C1QTNF6, SLC4A1, NECTIN4, RELL1, ASAP2, STC2, CACNA1B, ANO8, TRIO, SYCP2, PIK3AP1, PLD4, TLCD3B, BEND4, DNAH5, TMEM238, MLF1, ARMCX2, LSR, RCN3, MOK, TMCC3, STPG3, PRSS56, CDH10, JAKMIP2, PCDHAC1, INSM1, ARID5B, P2RY2, WNT3A, BST1, FZD2, PCDHGC3, ABCA1, TEKT1, SUSD5, TERB2, GNG3, SLC6A6, COL4A1, SLC23A1, AP1M1, ARPIN, DBN1, PLAC1, CALCRL, OPRK1, SDC3, ATP8B3, SPNS2, RFLNB, CTSF, TMEM179, GNAZ, SLC45A1, KCNA6, MOS, RUNX1, DPPA3, FOXR2, BARX2, TRIP6, AMH, CAPG, STAR, GUSB, TUBB6, TEK, SERPINA10, LRRC43, TRPC1, PLEKHH3, SPEF1, SLC16A3, CSRNP1, SMO, SLC2A7, TFAP2A, SNCAIP, NALCN, SHANK2, PRKCH, MYO1H, SLC1A3, CRABP1, CD37, TSPAN12, TMEM64, ITPK1, RNF213, NKX3-2, VGLL2, DAB2, PRTG, RAB27A, PATE2, CALCOCO2, M1AP, UBXN2A, PTGES, LTBP1, RAB15, SLC25A29, NHS, PBX1, SH3RF3, ERBB2, CPLX3, TTC39C, CACNG7, NKX1-2, CLGN, SLC15A1, PCSK1N, QPRT, GRSF1, NR2F6, HOXB9, ZDHHC2, COL2A1, SAT1, LRRN1, PIK3CD, TMEM150C, HTATIP2, TCAP, ESRP1, HIF3A, RBP1, WNT8A, S100A16, BCAR1, FBXO17, OBSCN, PLCG2, NTN1, UBE2D1, ARHGAP45, CMTM8, MANBA, ADRB3, HIP1, DRC10, DDR1, RBM20, TSSK4, FCRL5, HID1, SEPTIN1, CFAP91, CAMKV, ASGR2, SLITRK2, FOXO6, EDA, SLC29A1, PPP4R4, SLC24A5, CPS1, F8A1, ADAMTSL2, PRR7, NAT2, THBS3, LRRC15, SEMA4F, DTX1, SLCO3A1, NFASC, PHOX2A, CGNL1, BMF, SIRPA, PERP, ADAM19, MYBPC2, PRKD1, MT3, SPTBN2, RHBDF1, SMYD2, C2CD4B, VSTM4, AXIN2, ITPRIPL2, AXL, RHPN1, TMEM278, RASGRF2, TSPAN32, SSTR2, PURG, NIPAL1, MOV10L1, NFIB, TMEM125, MORC1, KCNQ2, PDE3A, PCSK1, GRIN2D, C2CD2L, SULT4A1, CD200R1, TENT5C, LRRIQ4, MSANTD1, KATNAL2, ADAMTS2, TC2N, FSD1, FRMD4A, ARMCX3, PDGFC, ARHGAP27, SV2A, SYT10, EFNB1, DCSTAMP, VAT1L, STON2, SNAI1, SNX33, PGAP6, TUB, TMEM81, PEG10, CMTM7, ELFN1, TMEM63A, TTC34, CPNE5, GBP2, CORO2A, AQP5, RHOBTB1, GULP1, SALL2, MYOF, DPYSL2, PAK6, COL4A2, PORCN, FOXP3, TCFL5, P3H4, TMEM160, GDAP1L1, TTYH1, EOMES, BEND5, GALNT16, PTGR3, ARRDC1, DMRT3, KCNH2, DKK1, AFG2B, RLN3, CLN5, CELF4, EGR4, PLA2G12A, GPR62, ITGA3, BCL11B, TMEM184A, ECEL1, NEUROD1, STK32C, YPEL3, RASSF2, POF1B, FGF13, MFHAS1, ACCSL, MAMDC4, TMEM130, MYO18B, CRYGN, SMARCA1, MYLK2, ABHD2, PLA2G3, STOX2, RAC2, MICALL1, INF2, CDX4, CNRIP1, RTL1, INKA1, PRSS8, OPN4, GLRX5, TMEM200C, SLC25A14, CRLF1, KLHL23, LRRC8E, EMX1, PNPLA2, SYNM, FBP1, LMLN, MOB3C, SH3BP2, IL6R, MFAP3L, P2RX5, UPK3BL1, TMEM182, KIF19, CRYBA1, SLC30A2, NXF2, FIGNL2, PXDN, BAHD1, NAPEPLD, GPSM1, SNCB, APOD, FAM217B, MRAS, CFP, DNAJC12, AGT, OSBPL10, TNS2, SLC6A7, EVX1, FGD2, TTPA, MPDZ, MUC3A, ETNK2, PARP8, FOXD1, CDYL2, RGS11, FADS2, KIF21A, SPTLC3, ABHD14B, ZBTB44, EMILIN2, MARCHF1, LY75, TMEM158, TNFRSF13C, SULT1A1, FRMD3, DDC, TPI1, MYO5A, PNMA2, TMEM59L, SLC43A1, ZFHX2, NOTO, TET3, TSPEAR, TNFRSF12A, FOSL2, FBXO21, EPHA4, CRHBP, TCEAL6, MGAT3, MMP25, NPR3, YOD1, PPIC, ZFYVE28, PCYOX1L, SAMD4A, CCDC92B, TTC21B, SRGAP3, IFIH1, SLC25A23, ADGRB1, FXYD5, DLG4, VAV2, PTCHD1, TMPRSS13, DUOX2, EHHADH, OTOA, TCAIM, SLC35F1, PPP1R1B, HSPA1L, ARL4C, ATCAY, BIK, UGGT2, TTBK2, BIN1, DLG2, LXN, FSTL1, MAL2, CYYR1, CPNE4, CNNM1, RIN1, POFUT3, DAAM2, NES, ELOVL4, TCEAL5, CEBPB, SORT1, CCBE1, CFAP161, TLCD5, FBLIM1, TAGLN3, LRTM2, NMNAT2, LRRC32, TUBB4A, S1PR2, RAB39B, SOX2, SHISA8, SCCPDH, P4HA3, SSBP3, URGCP, KCNG3, GADD45A, MERTK, CABLES1, GGT7, FOXJ1, TGFBR3, GBP6, KLK13, ESPN, LEFTY1, GALNT17, PI4K2B, HOXB7, VGLL3, DLL4, S1PR4, BCL2L14, BARX1, AP3B2, DAPK1, DUSP3, TRIM62, ADAM12, KASH5, EFEMP1, LIMA1, MMRN2, MLANA, TBXT, PDE3B, ATP8B1, VSTM2B, DES, FAM53B, SERPINB9, ABCC9, ATOX1, DNMT3B, CALML4, KCNRG, ABCG1, PDE10A, CASK, PROZ, JPH4, MME, TNS4, NRXN2, ERAP1, FAM81A, FAM20C, APELA, KLHL13, ACTN3, FLNC, DPYSL5, MAEL, OLIG3, PTGS1, SCAND1, APLP1, GBP4, ZCCHC18, POU3F1, TOX, TXLNB, SAMD10, GDF3, PLBD1, FES, RYR1, CABS1, SEC14L3, ARMCX6, SEMA6A, SLC4A3, HNF4A, KIF26A, SIX2, ACSL4, CASQ2, TDRP, HMGCLL1, LRRC63, B3GALT1, GLI2, SYNGR3, SLC25A30, CLPS, GPC1, KCNT1, ITGB3, BRSK2, MESP2, LYPLAL1, GPR161, TRIML2, SYNGAP1, STMN2, ASTN2, RTP4, SLC41A1, NQO2, SULT6B1, SLAIN1, FNDC7, SH3GL2, AGBL3, ELAVL3, NID1, CNTN2, AMOT, RHOU, NGB, SLC22A17, IRS4, LAPTM5, SHISA6, SVEP1, LAYN, GADD45G, ALPK1, TNRC18, PLIN5, RSPH14, CDX1, CAMK1D, PODXL, RSPO1, PRDX6, COL1A1, GJB4, RASSF4, VWA2, CDKN2A, PLA2G2F, HIVEP2, ATP6V1G2, AGK, SPON1, AGO1, IGFBP5, RBBP8NL, RERG, DNAH8, TTC39B, CAMKK2, GSTT1, MPPED1, SLC22A7, SP5, FAR2, RNF223, JPH3, BCL11A, HDGFL3, MOG, MET, ATP4A, PAK3, TRH, GAS6, PTPN18, RBP4, H4C9, CHD3, GALNT9, VASH2, MAFB, ARHGEF16, KCTD13, MCC, COL5A3, SLC39A3, MSL1, MOCS1, CNIH3, AMOTL1, TMEM79, ARHGAP29, SCARA5, CELF3, RASA4, SCUBE2, SERINC2, WNT11, TESC, PSMB9, PRRX2, KRT18, MYO1A, PLS3, SLC2A1, CLDN8, RGS17, AGPAT4, NODAL, BAZ1A, MN1, MOCOS, MYOCD, ASB13, TCEA3, LTBR, FRAT2, TNNI1, SLC5A6, PIEZO2, COL6A3, ECHDC2, PLPP1, STEAP1, KIFC3, GRIA3, TSTD1, CUBN, GNAS, PACSIN1, SCN9A, H2AC25, STARD10, BCL2L11, GPR153, MEGF6, UNC45B, LRRC17, PHF21B, KAT6B, BAG2, RAB20, SPDEF, METTL24, PLA2G4A, FGD5, SCN2B, GCHFR, PRG2, PLEKHA5, FAM171A2, ENO4, GUCY1B1, MAPK15, IGSF9, TENT5B, GBGT1, EXOC6B, RASAL1, RUNX3, TNFAIP2, FAT3, FZD10, RAP1GAP, CRIP2, BPNT1, PLEKHA1, ACSL5, RTP2, RGS6, RFTN2, STXBP6, BOK, AICDA, LRRN4, MEGF10, SMOC1, NANOS3, EGR1, FGF5, TMEM178B, OLFM3, CLDN23, PHC2, GAMT, ARHGEF25, SYT11, OLFML2A, TAC4, GRAMD1C, NMI, NEDD9, SLC16A11, PPHLN1, DDR2, ABCA4, PECAM1, FKBP10, AOC1, DNAH12, PDLIM7, FREM2, CEACAM1, RPL10L, PLAAT1, TM6SF1, HOXB1, DNMT3A, CLDN15, EFHD2, CHRD, PTPRD, BCR, SLC17A9, NR5A2, FNDC4, ACACB, PTPRN, TTC7A, ARHGAP36, RTL6, PDE4A, SFXN5, PMEPA1, AMZ1, ATP2A1, SETBP1, IFIT2, MYH10, SYCP2L, DIXDC1, ZFHX4, TTYH3, SHISA4, SATB1, RGL3, MAP4K3, TRIM69, SPINK2, LRRC38, CGN, NSMF, EPCAM, NPPA, TRIM67, IRGM, RARA, CAPN2, HES7, SMIM17, DRGX, RAB38, PACS1, FARP1, IRAK3, CMTM6, DNAJC6, LRP2, PLEK, KCNQ4, FBXO44, PDGFA, CRTC3, OBSL1, KCNK1, SPINK4, CARHSP1, SDCBP2, MITF, GCNT4, EFCAB9, IFI27, TDRKH, ADAMTS19, CDCP1, THEM5, ILDR1, RIPK4, FZD7, CELSR2, HES6, ADGRB2, HPSE, MYO1C, ARTN, PTPN3, LEFTY2, KRT23, WNT5B, KCNV1, SLC25A36, CTNND2, SPEG, BTLA, FAM167A, HOXC11, YPEL1, MDFI, KLF14, SALL3, CHST8, SOX13, PLA2G10, GDPD5, PCDH1, VSIG8, CNPY1, DPP4, LZTS3, PELI3, TRPM1, CCDC33, CTTNBP2, SFRP2, MAP7D1, MCEMP1, ZNF296, ELK3, CBX2, CEACAM19, TSHZ1, ARHGEF40, TRIM65, CLIP1, GABRA3, IGFBP2, ARRDC2, FUT9, LMOD2, ALPL, TFPI, FKBP14, DLGAP3, EMB, SLC25A31, CEBPA, PCDHGB7, GBP7, GAL3ST2, SLC16A9, MBP, IL6ST, RAB11FIP4, OPRD1, OCLN, SLC30A3, ZC3HAV1, HDAC9, ANKRD34B, GPRC5B, PTGDR, ZYG11A, PHYHIPL, AJUBA, FBXO41, ENPP3, CLCF1, SHB, ATG9B, IFI35, CORO1A, CEP112, HEPACAM2, NPY1R, PLEKHD1, CDKL1, DGKZ, PTEN, GAS1, CR2, CROCC2, PRR18, DMGDH, FAM163B, CDK19, RAB25, NHSL2, MX2, ENPEP, EGFR, CALHM2, DOC2A, FBXO2, LHFPL2, STAC2, PTPN13, SGTB, OTOG, PIP5KL1, PTGIR, ELN, RET, AFF3, KLK7, DLX1, IGDCC4, NPHS2, LGALS8, TET2, TBKBP1, DTX4, RCBTB2, SHROOM4, SLIT2, CYB561, PITPNM2, VANGL1, APOBEC2, PLA1A, SCG3, CLDN1, WSCD1, STUM, SPINT3, RTN4RL1, TCP11X2, ACCS, EFS, AHSG, SPP1, RNF122, BICDL2, SLC16A7, FLRT1, RAB31, SALL1, KRT7, EXOC3L2, NCS1, SNX7, ETNK1, MAPK8IP2, SCRN2, KLF6, B4GALNT1, MT-CO2, MYL11, SELENON, CFAP77, SPRY2, MAPKAPK3, NECAB3, LARP1B, PLEKHO1, SEC14L4, GAD1, MOBP, KCTD16, ARRB1, NRBP2, MOXD1, TRIM46, SOX12, G2E3, KNDC1, SLC44A2, PTPN9, NT5DC3, KYAT3, SEMA4C, LYPD2, SPZ1, ZFP42, GTSF1L, TDRD12, PDE5A, SEZ6, CAV2, INSYN2A, KCNN2, VSIG10, KCNK6, ARHGEF4, BAIAP2L1, TMEM117, TIMP1, DHH, MUCL3, LAX1, TFAP2D, EPHA8, CCDC88B, PTPRF, CAPN12, TACSTD2, DLL1, C3, NCCRP1, NTF3, SYT13, NXPE3, JAG2, IL10, SQOR, TMOD2, NXNL1, POGLUT3, ARFGEF3, GBX2, EHBP1L1, ASPHD2, TRIM60, GNA14, FGF17, PKP3, SCN3A, MLC1, COCH, NLRC4, LRRC66, PLXND1, P2RY1, EPS8, RELB, ADGRV1, SH2D5, DCN, EPN3, STAT1, CTDSPL, SORCS1, NR0B1, ESRRB, PHLDB1, RAB36, ASS1, ARC, CAVIN1, NPAS1, SYCE3, LTBP3, FETUB, KLHDC7A, DGKG, LDLRAD4, FZD8, POGK, VPS26A, MFSD2B, LGALS3, SHD, ERICH2, PLAGL1, ZFHX3, CAMK2N2, PP2D1, GLIPR2, MAML2, SP6, SERPINE2, TMEM236, HOXC4, SLC27A3, CERS3, SIKE1, IQGAP1, PBX3, FLT4, APOF, DCAF4, TTLL7, ZP1, CACNG8, EFHB, RAPGEF5, THEM6, HPCA, ANPEP, PABPC1L, PPP1R14A, DIS3L, ASPG, GPR183, FAM187B, HOXB8, NT5DC2, PRR36, CNTN3, MAPK12, PIK3R3, DLX3, CNNM4, CDH24, PCBP4, MYH7B, ZIC5, DLX4, ACTR3B, SNCA, KIT, NGEF, ADGRG1, CLDN6, MROH2A, MEI1, CREB3L1, PTGIS, STK38, SYT2, TMC6, ZCWPW1, CWH43, STK10, ARHGEF17, MZB1, QRICH2, OLFML2B, CCDC141, GCLM, ALDOB, CALCA, TRIM66, IL4, INHBC, IGLON5, CRACR2B, BAHCC1, GPR162, KLF4, ADAMTSL1, KCNH6, ATXN3, BCAN, OSGIN1, TRABD2B, A3GALT2, WFS1, FGF11, LKAAEAR1, CARD9, RCAN1, IL16, CD6, PRUNE2, DKK3, VIM, PRKCG, CRABP2, PI16, MACC1, EFNB2, IGSF11, CARD19, MATK, CFH, BCORL1, MFSD6, GNB4, PIGL, KIF1A, DUSP4, SGSM1, PRPH, MEIOC, FAM25C, RSPO2, SPTB, TPM2, GJB3, FOXB1, IL2RG, MXRA8, MYRIP, MARCKS, TUNAR, TOPAZ1, LIFR, ELOVL7, CAMP, GRAMD2B, TEAD2, PRKN, RNF112, ENTREP1, FRMD5, SRGAP1, PLCL2, CCDC85C, CACNA1H, PKIA, DERL3, GGH, BOLL, CGGBP1, TSHB, NTNG2, TAC1, IZUMO1, PLCH2, CHRNB4, LRRC34, IGF2, ARK2C, MYF6, COL11A1, EDN1, SETD7, TRIM61, PANX2, C1QL1, FHL3, VGLL4, PACSIN3, DMBT1, LHPP, SAMD11, TGFA, IER5, EGFL6, ULBP1, MYO7A, UCHL1, ZCCHC3, VSTM2L, AKAP6, CRACR2A, IQCF3, PRDM14, FAM234B, NELL1, SESTD1, PLXDC2, BRPF3, IPCEF1, PCSK6, RAB19, POPDC3, GLIS3, DCAF12L1, TIGAR, TNFSF12, GALNT4, GPRC5C, PER3, TIMP3, PLPPR4, ADRA2B, PDE4B, TDRD9, KCTD11, ALDH1A2, KIF5C, PGLYRP1, STAT4, DUSP9, PIP5K1B, TMEM132A, EFNA4, SOX7, RBM46, CSRNP3, AR, HSD17B6, ESRP2, RASEF, OSM, CHRNA4, OVOL2, FERMT1, SLC43A3, GRIP2, KLC4, ACOT9, PADI3, LIX1L, SMTNL1, SCN1A, CCDC85A, ERV3-1, RASL12, GNAT2, DBNDD2, PRRG4, BMP8A, BNC2, STAMBPL1, JAK3, HTR3A, TADA1, ANXA3, LAG3, SEZ6L2, F10, PRSS22, POU6F1, ISG20, GRK1, RUSC2, JPH1, TUBA1A, MRC2, SDR42E1, GUCY1A2, GPR160, ALOX15, OLIG1, KLF2, ITIH5, FBXO32, PRRC1, RHOBTB3, TULP4, APC2, NPFF, SAMD12, CD80, HYCC1, CACNB2, ADGRD1, ARHGEF28, RIMS4, MTARC2, ST8SIA3, METRNL, LGI2, PRDM11, FTH1, FNDC5, IL17RE, OTULINL, GPR27, PTPRS, ARHGEF19, ATP1A3, HEXB, ARHGEF15, TRANK1, RNPEP, TFF2, CDK5R2, MLLT6, KLF8, POU4F1, FREM1, STX1B, MAP6, KRT1, SLC40A1, TMEM89, SLC18B1, SRRM3, PCDHGA4, BEST1, TLE2, SORBS3, ZSWIM6, NRP2, GJC1, ARHGEF2, FHDC1, CXCL5, SCN2A, NKX3-1, BICC1, PROM2, CCR4, EPHX4, RSPH1, LGALSL, LYSMD2, IFNGR2, GSS, MNMIP1, TCF4, KIF5A, FMN1, RNF182, MARVELD2, MICAL2, PRKAR2B, SV2C, RAB29, DCLK3, TESK2, FGD1, TUBB2B, ANKMY1, PIK3C2B, FAM171B, PSMB8, CADPS2, TNFRSF19, TMEM145, PIANP, KRT80, ANKRD44, TENM4, GJA4, TGFB2, SLC25A41, TTC9, EVPL, ULK3, MARVELD3, TBXA2R, PIK3CB, LBH, MDK, IFFO1, PROB1, COBLL1, CBR3, FAXC, LY6G5C, ANKRD2, ST3GAL6, CARMIL1, ATP2B4, BMPER, CPA2, SLC6A13, PFKL, XKR8, FOXD4, RIMKLA, FOXN4, CAP2, FGFR2, CRMP1, EBF3, UROS, PDZRN4, ELFN2, CASTOR2, SDK1, NXNL2, EBP, ATP8B2, NACAD, AMN, DAGLA, TBC1D25, AGMAT, RBBP7, HOPX, BPIFB4, TRPS1, SIRAL2, FCGBP, SHC2, SEMA3F, NOS3, SLC4A5, SSC5D, MAP1A, TSPAN4, BNC1, ASPHD1, CNGA4, OLFM1, CMIP, WNT7B, TFEB, CREB3L2, CHST3, MXRA7, PPP1R9B, RORC, LRRC8C, ST6GAL1, FHL1, VGF, PALM3, PARM1, CEP170B, EOGT, LRP1, CPLX1, SRRM4, GABBR2, STK32A, CALHM5, STAP2, PLCD1, BATF, CXCL2, KCTD6, IL12RB1, LIN28B, C1QTNF1, SEPTIN6, SYCP3, SATB2, P2RX3, STAT5A, DIPK1C, ADGRG5, LAT, IQSEC3, PTPRU, ENTPD1, JUND, BDH1, NOTCH4, PLPP2, TMEM98, GSTM1, RALGPS1, FGF14, COL18A1, FAM163A, PWWP3B, KLHL32, NFATC2, RGS10, PAQR4, STAT3, IRX3, SMAD7, SLC16A2, HOMEZ, ARNT2, RRAGD, NKX6-3, TMEM156, KCNN1, FN1, GRB7, SH2D4B, RSPO3, YDJC, GATA1, JAM2, CNKSR1, DNAI7, KHDRBS2, CXCL10, TCL1A, CPT1A, SELENOV, MINDY4, CFAP69, NECTIN1, BHLHE41, SPOCK2, ADAMTS1, GNG8, CHST15, FOXI3, IRX5, ZBTB42, DUSP5, RFX2, CMPK2, PDLIM2, RAMP3, MVD, KLF7, CEBPD, SSX2IP, TMEM54, SP8, WBP2NL, LETMD1, EML6, TBX3, KCNB1, PXDC1, SLC39A2, SLC4A8, TMEM132E, HPCAL1, TTLL1, HTRA1, TFCP2L1, COBL, ARHGDIG, BACH2, SRSF12, FSTL3, CRB1, TGFB1, SLC6A16, FRMD4B, PCDHGA3, ADGRG6, DOK3, ANKRD1, AMIGO3, IL17RD, PEDS1, EPHA7, SLCO4C1, PRMT8
